Gene lists read by software from the paper's tables and supplementary files (Rummagene). Names were converted to human gene symbols, whatever the organism studied; row order is not kept.

Genes (8): F3, F10, F7, F5, ATP5PF, F8, F9, F2
Column: fpsyg-16-1589318.nxml-Table_3-Variable

Paper: PMC12133875
